Paper: PMC5727167
Gene lists read by software from the paper's tables and supplementary files (Rummagene). Names were converted to human gene symbols, whatever the organism studied; row order is not kept.

Column: 41598_2017_Article_17731.nxml--Phase_I_enzymes
Caption: average call rate of the remaining 144 SNPs assayed was more than 90%. Finally, 7**2**  The core PharmaADME genes containing SNPs with minor allele frequencies greater than 1% in the southern Han-Chinese populationGeneSLC22A2SLCO1B3SLCO2B1SLC15A2SLC22A1SLCO1B1ABCB1ABCC2ABCG2VKORC1*
Genes (10): CYP1A2, CYP2C19, CYP3A5, CYP2C8, CYP2C9, CYP1A1, CYP3A4, CYP2A6, CYP2B6, CYP2D6

Column: 41598_2017_Article_17731.nxml--Transporters_and_Other_Genes
Genes (10): GSTM1, TPMT, UGT2B7, GSTP1, DPYD, NAT1, UGT2B15, NAT2, SULT1A1, UGT1A1

Column: 41598_2017_Article_17731.nxml--Unnamed_4
Genes (9): SLCO1B1, SLCO2B1, ABCG2, SLC22A2, ABCB1, SLC22A1, ABCC2, SLCO1B3, SLC15A2
